Gene lists read by software from the paper's tables and supplementary files (Rummagene). Names were converted to human gene symbols, whatever the organism studied; row order is not kept.

Genes (9): C12orf57, C2, C3, C4A, C5, C6, C7, C9, SUPT20H
Column: 10803_2024_6349_MOESM1_ESM.docx-2-ID

Paper: PMC12167251
